Paper: PMC7379357
Source: Rummagene, which extracts columns of genes from supplementary tables. Genes are given as human symbols even where the study used another organism, and not in the table's order.

Column: 12863_2020_888_MOESM3_ESM.xlsx-Sheet1-Unnamed_5
Caption: 2 diabetes in the human chromosomal region syntenic to mouse Chr 11 (Additional file **3**)  Additional file 3. Type 2 diabetes associated SNPs in human GWAS identified on mouse chromosome 11
Genes (27): ASCC2, BECN1, C17orf58, CALCOCO2, CEP68, GCK, GIP, GLP2R, HNF1B, HORMAD2, JADE2, MLX, NUFIP2, NXN, OSBPL7, RAI1, RTN4RL1, SGCD, SLC16A11, SLC16A13, SRR, TACO1, TEX14, TTLL6, UBE2Z, YKT6, ZZEF1
